Source: Rummagene, which extracts columns of genes from supplementary tables. Genes are given as human symbols even where the study used another organism, and not in the table's order.

Genes (13): CCL2, CCL20, CSF1, CSF2, CSF3, CXCL1, CXCL10, CXCL2, CXCL8, DEFB4A, KLK8, S100A8, S100A9
Column: 41467_2025_63791_MOESM4_ESM.xlsx-Fig_1-Unnamed_10; 41467_2025_63791_MOESM4_ESM.xlsx-Fig_1-Unnamed_23

Genes (5): ALDOA, HK2, PGK1, SLC16A1, TPI1
Column: 41467_2025_63791_MOESM4_ESM.xlsx-Fig_2-Unnamed_50

Genes (13): CLOCK, CREBBP, ELP3, EP300, GTF3C4, HAT1, JMJD1C, KAT2B, KAT5, KAT6A, KAT6B, NCOA1, NCOA2
Column: 41467_2025_63791_MOESM4_ESM.xlsx-Fig_7-Fig_7a_Relative_genes_expression_levels

Genes (5): CCNB2, CDC25C, FOXM1, MKI67, PCNA
Column: 41467_2025_63791_MOESM4_ESM.xlsx-Fig_9-Fig_9a_Relative_mRNA_levels_n_3_Biological_Replicates; 41467_2025_63791_MOESM4_ESM.xlsx-Fig_9-Fig_9b_Relative_mRNA_levels_n_3_Biological_Replicates

Paper: PMC12484765
